Paper: PMC8476031
Gene lists read by software from the paper's tables and supplementary files (Rummagene). Names were converted to human gene symbols, whatever the organism studied; row order is not kept.

Column: fonc-11-739290.nxml--Unnamed_0
Caption: Review Board. The IHC antibodies used for TFs and pituitary hormones are listed in **Table 1**  Antibodies used for immunohistochemistry for transcription factors and pituitary hormonesPIT-1T-PITSF-1GHPRLTSHACTHLHFSH
Genes (5): BRD2, NR5A1, PLOD1, POMC, PRL
